Gene lists read by software from the paper's tables and supplementary files (Rummagene). Names were converted to human gene symbols, whatever the organism studied; row order is not kept.

Genes (34): AR, BID, BIRC3, CCN6, CCR7, CDKN2A, CDKN3, CLDN1, CXCL8, CXCR4, ETV4, FADD, GLI2, HTRA1, KLF12, LAMB3, LAMC2, LGALS1, MAPK11, MMP13, MMP2, MMP9, MTA1, MYO5A, NTF3, NTRK1, PLAU, PLAUR, PLK1, PPARG, PTHLH, TGFB1, TNFRSF10B, TNFSF10
Column: tcr-14-07-4160-supplementary.pdf-1-Gene; tcr-14-07-4160-supplementary.pdf-6-Gene

Genes (34): ADCY10, AFP, AKT3, BRCA2, CD24, CDH2, CDH3, CLU, CRYAB, EDIL3, ELANE, EZH2, FASLG, HAVCR2, LAMA3, LTF, MET, NOX4, PAK2, PARP1, PBK, PDGFRB, PIK3R2, PRKCA, SERPINA1, SESN3, SIRPA, SLC2A1, SPINK1, TRAF2, TUBB3, TWIST1, UBE2C, VEGFA
Column: tcr-14-07-4160-supplementary.pdf-2-Gene; tcr-14-07-4160-supplementary.pdf-7-Gene

Genes (34): APOBEC3G, BCL2L15, BST2, BUB1, BUB3, CCDC178, CD151, CDC25C, CDK1, CEACAM1, COL13A1, COL4A2, CRYBA1, F10, HSP90B1, IFI27, ITGB5, MAD2L1, MMP11, MNX1, MYH9, NTRK3, PXN, RAD9A, RHOC, SERPINB1, SERPINE1, SHC1, SLC39A6, SLCO1B3, SNAI2, TNC, TNFRSF12A, TP73
Column: tcr-14-07-4160-supplementary.pdf-3-Gene; tcr-14-07-4160-supplementary.pdf-8-Gene

Genes (17): AFAP1L1, FBLIM1, FOXC2, GNE, KRT14, LDHA, NDRG1, NGF, OCLN, ONECUT1, PCNA, RAC3, SFRP1, SPHK1, SPP1, TP63, XAF1
Column: tcr-14-07-4160-supplementary.pdf-4-Gene; tcr-14-07-4160-supplementary.pdf-9-Gene

Genes (35): ANXA5, BAK1, BAX, BIRC5, BMF, BRMS1, CALR, CAV1, CD44, CEACAM5, CEACAM6, CHEK2, CSPG4, CTTN, CXCL12, E2F1, EGF, EGFR, FN1, HIF1A, IGF1R, ILK, ITGA3, ITGA4, ITGA5, ITGA6, ITGAV, ITGB1, ITGB4, PAK1, PDK4, PIK3CA, PTGS2, PTK2, SKP2
Column: tcr-14-07-4160-supplementary.pdf-5-Gene

Paper: PMC12335720
